Source: Rummagene, which extracts columns of genes from supplementary tables. Genes are given as human symbols even where the study used another organism, and not in the table's order.

Genes (8): ALG14 ELOVL2 FADS1 GCKR HIF1AN JMJD1C LPGAT1 NTAN1
Column: 125_2019_Article_5019.nxml--Nearby_gene
Caption: largest GWASs of plasma phospholipid fatty acids or total plasma fatty acids (ESM Table **1**)  Characteristics of the SNPs associated with fatty acids and their associations with type 2 diabetesSEFADS1ELOVL2GCKRJMJD1CNTAN1RN7SKP93SCD/PKD2L1HIF1ANFADS1/2ALG14LPGAT1

Genes (9): ALG14 ELOVL2 FADS1 GCKR HIF1AN JMJD1C LPGAT1 NTAN1 SCD
Column: 125_2019_5019_MOESM1_ESM.xlsx-ESM_Table_2-Unnamed_5; 125_2019_5019_MOESM1_ESM.xlsx-ESM_Table_3-Unnamed_3
Caption: diabetes and glycaemic traits from genome-wide association studies (GWASs) (electronic supplementary material [ESM] Table **1**)  (XLSX 31 kb)

Paper: PMC6890658
